Paper: PMC10776637
Source: Rummagene, which extracts columns of genes from supplementary tables. Genes are given as human symbols even where the study used another organism, and not in the table's order.

Column: main.nxml--Target_genes
Caption: Co., Ltd. (#AQ601-02, Nanjing, China) on QuantStudio 6 Flex Real-Time PCR System. All primers (**Table 2**)  Nucleotide sequences of specific primersmTORIGF2IGF1IGF1RIGFBP1R: AGCGGAATCTCCATCCAGTGIGFBP7IGFBP4PAX7MYH1BFXRCARPPIAFXR FragmentR: TGAGTCAGTCGTACTGCCATCC
Genes (9): IGFBP4 IGF1R IGFBP7 IGFBP1 PAX7 PPIA IGF2 IGF1 NR1H4
